Paper: PMC10173591
Gene lists read by software from the paper's tables and supplementary files (Rummagene). Names were converted to human gene symbols, whatever the organism studied; row order is not kept.

Column: 12916_2023_Article_2751.nxml--Unnamed_0
Caption: that could perhaps link chemotherapy-induced microbial changes with anthropometric change. As described in Table **3**  Treatment-associated protein signatures that were statistically significant between pre- and post-treatment samplesProteinIL-17AIL6CDCP1CXCL10CX3CL1ADACCL20FGF-21IL18CCL3IL8MCP-1Flt3LPD-L1IL-10RBCCL23uPAIL-12BCSF-1CST5MCP-3CD40MCP-4VEGFATNFRSF9TRAILTWEAKSCFCD5TRANCEEN-RAGE
Genes (28): CST5, TNFSF10, CDCP1, CD274, CCL13, IL10RB, TNFSF12, CX3CL1, KITLG, CXCL10, CCL3, IL17A, TNFRSF9, CCL2, ADA, IL12B, TNFSF11, IL6, CD40, VEGFA, IL18, S100A12, CXCL8, CCL7, CD5, CCL20, CCL23, CSF1
